Gene lists read by software from the paper's tables and supplementary files (Rummagene). Names were converted to human gene symbols, whatever the organism studied; row order is not kept.

Genes (19): RPS29, RPS24, RPS13, RPS16, RPS21, RPS5, RPS15, RPS25, RPS28, RPS18, RPS27, FAU, RPS20, HTR1E, RPS17, RPS23, RPS19, PSMD1, RPS26
Column: sensors-24-07856.nxml-Table_4-Subjects

Paper: PMC11645034
